Gene lists read by software from the paper's tables and supplementary files (Rummagene). Names were converted to human gene symbols, whatever the organism studied; row order is not kept.

Genes (318): GMPS MB21D2 SMO HOXA13 PHOX2B CDH11 NCOA2 KAT6A GOLGA5 XPC RET DROSHA RECQL4 HIF1A CBLB RGS7 PDE4DIP AFF3 CEP89 SIRPA ZNF429 EPHA3 LPP TSPAN31 BMP5 USP8 ARHGEF10L PPP2R1A NFE2L2 CLTCL1 PTPRC ZBTB16 GRM3 POLQ PCM1 CBFA2T3 EIF3E DCBLD1 JAK3 CHD2 PCBP1 PTCH1 RUNX1 TNFAIP3 EXT1 BCL6 SFPQ SPEN SDHAF2 CBLC UBR5 ELK4 ZFHX3 PAX3 PAX7 SGK1 CTCF NTRK3 MLH1 TRRAP WNK2 NCKIPSD DICER1 CDH17 KMT2A ATR USP6 ROBO2 BCR FLCN COL3A1 LATS1 CARD11 PTPRB TP63 BLM CRNKL1 IGF2BP2 CDC73 AFDN TBL1XR1 CIC CUX1 FAM135B FAT4 ELN HSP90AA1 PMS1 CDKN2A AFF1 ARID2 FANCF SFRP4 BCL3 IL6ST BRD3 NR4A3 ELL TSC2 GPHN ALK PIK3CA PTPN13 AKAP9 APC SKI CAMTA1 NUMA1 MYH9 BRIP1 FOXP1 CASP8 RHOA BARD1 DCC SIX2 SDC4 NTRK1 TMPRSS2 CTNND2 RNF213 TP53 TRIP11 AFF4 CNBD1 MTOR FSTL3 KIAA1549 MECOM BRCA1 FGFR3 MAPK1 PTEN RAD51B CCR7 POLE AXIN1 FBXW7 MET LRP1B DNAJB1 PRKCB HOXD13 KLC3 KIT MSH6 SETBP1 ITK KMT2C TERT ASXL2 ANK1 MSH2 BCL11B SH3GL1 CACNA1D IKBKB POLG AXIN2 EGFR CNTRL BCL9 MUC16 ERCC3 ALDH2 TSC1 NUP214 TRIM27 DDR2 ERBB4 STAT3 MYH11 ERCC4 FMNL3 CNTNAP2 SMAD4 CREB3L1 SMARCB1 ARID1B NCOA1 ARHGEF12 TNC PRDM2 KRAS EPAS1 NF1 COL1A1 NAB2 NBEA RAD17 ZNF276 BCL9L GLI1 MDM4 ETV5 NIN EPHA7 ARID1A BIRC6 TAL1 GNAS TPM3 NCOA4 ZMYM2 TEC SS18 BCL11A N4BP2 XPO1 CDH10 WIF1 RUNX1T1 FGFR4 KIF5B JAK1 CIITA MAP3K1 PRKAR1A NCOR1 GATA2 DGCR8 NOTCH1 FANCA EP300 NKX2-1 DNMT3A SHTN1 KDR ARHGEF10 WT1 CYLD RB1 THRAP3 STIL BUB1B MYO5A PREX2 IL7R SET HRAS TPR HSP90AB1 TET2 CREBBP NSD1 NOTCH2 ZEB1 NBN RBM15 CHD4 ASPSCR1 ZNF521 LATS2 FANCE MLLT6 AKT2 KEAP1 NFKB2 KMT2D SETD2 NSD2 FANCD2 PTPRT CDK12 LEF1 ZNF384 LCK FAT3 CLIP1 CPEB3 CTNNA2 PALB2 H3C2 PTPRD FAM131B CSMD3 ASXL1 NUTM1 ECT2L CXCR5 FOXO1 IRF4 DDX6 WDCP CUL3 RAC1 NUP98 CLTC TET1 FES KNL1 IDH2 BRCA2 ATM TRAF7 POLD1 MYCL ABL1 PTPRK KCNJ5 SS18L1 GPC5 KAT6B ROS1 TGFBR2 FANCC FCRL4 PLCG1 EZR COL2A1 RANBP2 HNRNPA2B1 IKZF1 FAT1 ZNF479 EIF4A2 FLT3 PPFIBP1
Column: ccr-25-1221_stables_1-9_suppts1-9.xlsx-Supplementary_Table_9-Unnamed_1

Paper: PMC12770940
